Paper: PMC2880319
Source: Rummagene, which extracts columns of genes from supplementary tables. Genes are given as human symbols even where the study used another organism, and not in the table's order.

Column: 1471-2350-11-64-S2.XLS-Suppl_table_S2-genes
Caption: Additional file **2**  Additional file 2Genomic distribution of CNVs for each patient. Genomic coordinates of the known CNVs identified for each patient. Column F shows the genes where any CNVs are localized and column H the identification number of known CNVs as described in the database of Genomic Variants  Click here for file
Genes (15): HLA-DQB1, PRRT1, HLA-DQA2, PPT2, PBX2, HLA-DRB5, PPP1R18, CLPSL1, FKBP5, TULP1, HLA-DQA1, BTNL2, NUDT3, CLPS, PSORS1C1
